Source: Rummagene, which extracts columns of genes from supplementary tables. Genes are given as human symbols even where the study used another organism, and not in the table's order.

Genes (7): IL12A, IL10, GAPDH, MRC1, IFNG, IL1B, NOS2
Column: v1.xml-Table_1-Gene

Paper: PMC9106830
